Paper: PMC2635365
Source: Rummagene, which extracts columns of genes from supplementary tables. Genes are given as human symbols even where the study used another organism, and not in the table's order.

Column: 1471-2407-9-22-S2.xls-Sheet1-Gene_ID
Caption: SYBR Green chemistry was used to detect primer specific amplicons. For each reaction, 1**2**  Additional File 2Primer sequences. Table of primer sequences used during SYBR green quantitative RT-PCR validation of ASPS patient cDNA  Click here for file
Genes (59): PLOD2, SCARB1, NTSR2, CTSK, NAT8, CYP17A1, VEGFB, UMOD, INHBE, VEGFA, KLHL41, NMRK2, RAPSN, MYF6, CCND1, PRL, CPXM2, MET, BHLHE41, IP6K3, MDK, CLEC16A, BCAT1, BIRC7, UPP1, FZD10, ADAM9, HES4, PRM2, FAP, ANKRD23, SIPA1L3, STAB1, PSG9, CFAP61, SRPX2, POSTN, PCSK1, CST2, ENO3, IGFBP1, STS, HIF1A, CASP4, TRIM63, CPZ, RFX4, ECM1, ABCB5, PLG, CTNND2, GPNMB, TIMP2, PRKAG2, ABCC9, ANGPTL2, CHI3L2, NEB, PRM1
